Paper: PMC12564972
Gene lists read by software from the paper's tables and supplementary files (Rummagene). Names were converted to human gene symbols, whatever the organism studied; row order is not kept.

Column: jcm-14-07165.nxml-Table_1-Groups; jcm-14-07165.nxml-Table_2-Groups; jcm-14-07165.nxml-Table_3-Groups; jcm-14-07165.nxml-Table_4-Groups
Genes (5): CLIC1 GPANK1 BAG6 C6orf47 PRB3
